Paper: PMC12870523
Gene lists read by software from the paper's tables and supplementary files (Rummagene). Names were converted to human gene symbols, whatever the organism studied; row order is not kept.

Column: 12885_2025_15517_MOESM10_ESM.docx-3-Gene
Genes (11): IGFBP7, IL1B, CXCL2, IL1A, SIRT1, CDKN1A, CXCL1, VEGFA, MMP9, CXCL8, IL6

Column: 12885_2025_15517_MOESM10_ESM.docx-4-Gene
Genes (13): CXCL8, SIRT1, CDKN1A, MMP9, IL1A, CXCL1, IL6, RB1, HMGB1, CXCL2, VEGFA, IL1B, IGFBP7

Column: 12885_2025_15517_MOESM10_ESM.docx-5-Gene
Genes (21): IL6, CDKN2A, MMP13, CDKN2B, CXCL8, IL1B, IGFBP7, CXCL1, MMP1, VEGFA, CDKN1A, MMP9, IGFBP3, TP53, CXCL2, HMGB1, CDKN2D, IL1A, MMP3, RB1, SIRT1

Column: 12885_2025_15517_MOESM10_ESM.docx-9-Gene
Genes (12): HMGB1, CXCL2, CXCL1, ATM, CCL5, CDKN1A, CCL2, GLB1, CXCL8, MMP9, RB1, IGFBP7
